Gene lists read by software from the paper's tables and supplementary files (Rummagene). Names were converted to human gene symbols, whatever the organism studied; row order is not kept.

Genes (1466): AAGAB ABCA2 ABCB7 ABCC2 ABCG8 ABHD15 ABHD2 ABITRAM ABRAXAS2 ABT1 ACAA2 ACAD8 ACAT1 ACBD6 ACCS ACD ACER1 ACER2 ACLY ACOT9 ACTR6 ACTRT3 ADAD1 ADAM17 ADAP2 ADAT1 ADD1 ADGRG7 ADH6 ADIPOR1 ADM5 ADRM1 ADSS2 AFF1 AFG3L2 AGL AHCYL1 AIRIM AKAP11 AKAP17A AKTIP ALDH3A2 ALDH6A1 ALDH9A1 ALG11 ALG12 ALKBH4 ANKRD17 ANKRD24 ANKRD27 ANKRD6 ANKS3 ANKS6 ANP32B AP3M2 AP3S1 AP4E1 AP5B1 APBA3 APEH APLP2 APOL1 APOL6 AQR ARF3 ARF4 ARFGAP1 ARFIP2 ARFRP1 ARHGDIA ARHGEF19 ARHGEF2 ARID5A ARL3 ARL4A ARMC7 ARMCX1 ARMCX3 ARNT ARRDC4 ARSA ARSK ASB1 ASB3 ASCC2 ASL ASPH ASXL1 ASXL2 ATAD1 ATAD2 ATAD2B ATG4C ATG4D ATN1 ATP13A3 ATP1A2 ATP5PB ATP6AP1 ATP6V0B ATP6V0E2 ATP6V1B2 ATP6V1E1 ATP6V1H ATPAF2 ATR ATXN3 AUH B4GALT3 B4GALT5 B4GAT1 BABAM1 BAD BAG1 BAG3 BAP1 BAZ2A BBLN BBS4 BCL2L12 BCL7B BCO2 BCR BET1L BEX4 BICDL1 BLMH BLTP1 BLTP3B BMP8A BNIP2 BORCS8 BRAF BRMS1 BRWD3 BSDC1 BTN2A1 BUB1 BUD23 BZW2 C10orf88 C11orf24 C11orf71 C12orf76 C15orf40 C18orf21 C19orf18 C19orf25 C1GALT1 C1QC C1orf162 C1orf52 C2orf42 C2orf92 C3orf49 C5orf15 C5orf24 C9orf85 CA13 CACNB1 CACUL1 CAD CALCOCO1 CALHM2 CALM3 CALU CAPN8 CAPNS1 CAPRIN2 CAPZA2 CARD19 CARHSP1 CARNMT1 CASP7 CAT CBFB CCDC112 CCDC124 CCDC22 CCDC47 CCDC69 CCDC85B CCDC86 CCNC CCR5 CCS CCT5 CCT6B CD151 CD247 CD300A CD47 CD5 CD59 CDC37L1 CDC40 CDC42 CDC42EP3 CDC7 CDHR3 CDK19 CDK5R1 CDK7 CDNF CDS1 CEACAM19 CEBPD CELF1 CENPE CEP120 CEP126 CEP152 CEP192 CEP290 CEP68 CEP70 CEP89 CFAP20 CFAP36 CFAP53 CFH CGAS CGGBP1 CHCHD1 CHCHD3 CHCHD4 CHCHD5 CHD6 CHIC1 CHLSN CHMP4B CIC CIMAP1B CLCN2 CLCN7 CLDN15 CLIP2 CLIP4 CLK3 CLOCK CLTC CMSS1 CMTM3 CNOT1 CNOT4 CNOT6 CNPY4 CNTF COA3 COA8 COG2 COL5A1 COL6A2 COPB2 COPS3 COPS7B COQ6 COQ9 CORO1C COX7A2L COXFA4L3 CPSF6 CRIM1 CROT CRTAM CRYGN CSDE1 CSGALNACT2 CSK CSKMT CSNK1A1 CSNK1D CSNK1G2 CSNK2A1 CSNK2A3 CSPP1 CSTF1 CSTF2 CTPS1 CTSA CTSB CTSD CTU2 CUL2 CUL4B CWF19L1 CXCR1 CXorf38 CXorf58 CYB561D2 CYB5A CYB5B CYB5R1 CYB5R3 CYBC1 CYP2E1 CYREN CYSTM1 CYTH2 DAP3 DAPP1 DCAF10 DCAF16 DCAF7 DCLRE1C DCP1A DCTN4 DCUN1D1 DCUN1D4 DCUN1D5 DDX10 DDX19B DDX20 DDX52 DDX59 DEAF1 DEF8 DEGS1 DENND2C DENND6A DESI2 DFFB DHCR7 DHDH DHPS DHRS7B DHRSX DHX30 DHX35 DIAPH1 DICER1 DIDO1 DISC1 DMAC1 DMXL1 DNAH6 DNAJB11 DNAJB2 DNAJC16 DNAJC21 DNAJC4 DNASE2 DNM1L DNPEP DNTTIP1 DOC2A DOCK9 DPH1 DPH3 DPH5 DPH7 DPP4 DPP9 DR1 DSC2 DTHD1 DTX3 DTX3L DVL3 DYM DYRK2 DZIP1 E2F6 EBLN2 ECI2 EDEM3 EEIG1 EFCAB13 EFL1 EHD1 EHD3 EIF2B1 EIF2B4 EIF2S1 EIF3E EIF3J EIF4H EIF6 ELAVL1 ELF4 ELOA ELOVL6 ELP4 EMC7 EMSY ENKUR ENOSF1 ENTPD6 EP400 EPRS1 ERCC3 ERCC8 ERGIC3 ERMP1 ESS2 ESYT2 ETAA1 ETFDH EVI2B EXD2 EXOC2 EXOC3 EXOC4 EXOSC2 EXTL2 FABP1 FAF1 FAM114A2 FAM151B FAM168B FAM171A1 FAM177B FAM221A FAM241B FAM32A FAM50B FANCG FAS FBXL13 FBXL8 FBXO3 FBXO31 FBXO5 FBXO6 FBXW7 FCER1G FDX1 FEN1 FER FGFR1 FIP1L1 FIZ1 FKBP1A FLG FLI1 FLT1 FLVCR1 FMR1 FNDC3A FNDC3B FOSL1 FOSL2 FOXK2 FOXN3 FRY FUNDC2 FXN FYTTD1 G0S2 G3BP1 G6PD GABPB2 GAK GALNT2 GALNT4 GALNT7 GANAB GANC GAS2 GATAD2A GATC GCFC2 GCNA GDAP2 GFI1 GFM1 GID8 GIMAP1 GIMAP2 GIMAP5 GIMAP6 GIN1 GK5 GLA GM2A GMEB1 GNB1 GNG7 GNL3 GNPDA2 GOLGA3 GOLGA5 GOLGA7 GOLGB1 GORASP2 GOT1 GPALPP1 GPAM GPAT3 GPCPD1 GPD1L GPKOW GPR107 GPR174 GPR180 GPRASP1 GPS1 GPX8 GRHL3 GRN GRPEL1 GRSF1 GSDME GSE1 GSTO1 GTF2F1 GTF3C5 GTPBP10 GTPBP2 GTPBP4 GUF1 GZF1 H1-4 H2AC11 H3C6 H4C12 H4C5 HABP4 HARS2 HAUS8 HAVCR2 HCCS HCFC1R1 HCFC2 HDAC7 HDGF HDIP1 HDLBP HECA HELQ HERC4 HGS HIBADH HIF1A HILPDA HINFP HINT1 HINT3 HIRA HIVEP1 HIVEP3 HLA-DMA HLA-DRB1 HLA-DRB5 HLF HMGXB3 HOXB2 HOXB3 HPF1 HPRT1 HSD17B4 HSF2 HSH2D HSPA13 HTATIP2 HTR2B HUS1 HYAL1 HYCC2 IARS2 IDH3G IDUA IFNAR1 IFTAP IGBP1 IGHMBP2 IL6R ILF3 ILKAP IMPDH1 IMPDH2 INPP5F INSIG1 INSIG2 INSL3 INTS8 IP6K1 IPO8 IPO9 IPPK IRAK1 IRAK2 IREB2 IRF2 IRS1 ITGB3BP ITPKC ITPRIP IVD JAGN1 JOSD1 JPT2 JRKL KANK1 KANK2 KANSL1L KANSL3 KAT2A KATNB1 KCNMB3 KCTD10 KCTD5 KDELR2 KDM2A KDM3A KDM7A KIAA0319L KIAA2013 KIF20B KIF5B KIZ KLHL18 KLHL24 KLHL27 KLHL32 KLHL42 KLRG1 KNSTRN KPNA1 KPNA4 KRI1 KRT81 LAMTOR1 LAMTOR3 LAP3 LARP1B LAS1L LBR LDAF1 LDB1 LEO1 LEPROT LGALS3BP LGALS9 LHPP LIMD2 LIMK2 LIN37 LINS1 LLPH LMF1 LPIN2 LPP LRBA LRP1 LSM4 LSM5 LSS LTAP1 LTBP3 LTN1 LYRM2 LYZ MACROH2A2 MADD MAGED1 MAGEH1 MAN1B1 MAP2K3 MAP2K6 MAP3K12 MAP3K2 MAP3K5 MAP3K7 MAP4K4 MAPK8 MAPKAPK2 MAPKBP1 MARCHF7 MARCHF9 MARK2 MARS2 MATCAP2 MATR3 MAVS MBD4 MBTD1 MBTPS1 MC1R MCEE MCF2 MCOLN2 MCOLN3 MCPH1 MCRS1 MCUB MEAK7 MED11 MED26 MEF2B MEGF9 MEMO1 METTL25 METTL3 METTL8 MFF MFN2 MFSD11 MGME1 MICOS13 MICU1 MIGA1 MINK1 MITD1 MKNK2 MKRN2 MOB3A MOB4 MOCS3 MPC1 MPC2 MPHOSPH8 MPRIP MPST MRC1 MRFAP1 MRNIP MRPL10 MRPL14 MRPL20 MRPL3 MRPL34 MRPL4 MRPL43 MRPS23 MRPS27 MRPS33 MSH2 MSH6 MSLN MT2A MTF2 MTFR1L MTIF2 MTLN MTMR1 MTMR6 MTNAP1 MTREX MTRF1L MXD1 MXD3 MXI1 MYC MYO15A MYO1G MYO6 MYO9A MYOM3 MYSM1 N4BP1 NAA38 NAA80 NAAA NACA NADK2 NAPB NARS2 NAT1 NAT9 NAXE NBDY NBPF10 NBR1 NCAPH2 NCEH1 NCOA3 NCOR2 NCSTN NDC1 NDRG3 NDUFAF1 NDUFB10 NDUFB6 NDUFB9 NDUFS6 NDUFV2 NEB NEDD1 NEDD4 NELFA NELL2 NEMF NENF NF1 NFAT5 NFE2L1 NFKB2 NFRKB NIPSNAP2 NIPSNAP3A NIT1 NIT2 NLRC3 NME7 NMRAL1 NOAZFP NOD1 NOL10 NOL11 NONO NOP14 NPAT NPC1 NPIPB6 NPIPB8 NPLOC4 NR1D2 NR2C2AP NSFL1C NTAQ1 NUBP1 NUCB1 NUDT12 NUDT9 NUMB NUTF2 NVL NXF1 OAZ2 OCEL1 OGDH OGFOD3 OLA1 ORM2 OSBPL11 OSBPL3 OSBPL9 OSGEP OTUD5 OTULINL OXA1L OXSR1 P2RY12 P2RY14 P3H2 P4HTM PABIR3 PABPN1 PACSIN2 PAICS PALD1 PAM PANK1 PANK3 PARP3 PASK PAXIP1 PCBD2 PCCB PCDH18 PCED1B PCIF1 PCMT1 PCMTD1 PCYOX1L PDE4DIP PDHB PDIA5 PDIK1L PDK4 PDPK1 PDS5A PDS5B PDZD2 PECR PEX16 PEX26 PEX39 PGBD1 PGM1 PGM2 PGS1 PHACTR4 PHAF1 PHAX PHF10 PHF19 PHKA2 PHPT1 PHTF2 PIAS3 PIAS4 PIBF1 PID1 PIGA PIGO PIGV PIK3C3 PIK3CD PIKFYVE PKMYT1 PKP4 PLAA PLAAT3 PLAG1 PLCB2 PLCD1 PLCXD2 PLEK PLEKHA3 PLEKHB1 PML PNMA1 PNPLA2 PNPLA7 PNPLA8 PNPT1 POC1B POFUT3 POLE3 POLL POLR1E POLR1F POLR3A POLR3E POR POU2F1 PP2D1 PPA1 PPARD PPCS PPIG PPIP5K2 PPM1B PPM1G PPP1R12B PPP1R3E PPP2R2D PPP2R5B PPP3CA PPP4R2 PQBP1 PRAG1 PREB PRKCA PRKG2 PRKRIP1 PRMT7 PROCA1 PRPF19 PRPSAP1 PRSS3 PSEN2 PSMB2 PSMC1 PSMC5 PSMD14 PSMD2 PSMG2 PSRC1 PTGR3 PTOV1 PTP4A2 PTPMT1 PTPN1 PTPN11 PXMP4 QRSL1 R3HDM1 RAB11A RAB14 RAB22A RAB24 RAB27A RAB28 RAB37 RAB5A RAB5B RAB6A RABIF RABL3 RAD1 RALA RANBP9 RANGAP1 RAP1B RAP1GDS1 RASGRP1 RASL11B RB1 RB1CC1 RBBP5 RBBP8 RBCK1 RBL1 RBM12 RBM14 RBM33 RBM42 RBM45 RBM7 RBM8A RBSN RCL1 RCOR1 RDH10 RECK REEP4 REEP6 REL RELL1 REXO2 RFC5 RFFL RFTN1 RFX3 RHBDD3 RHOF RIC3 RIDA RIOK2 RIOX2 RIPK2 RLIG1 RMDN1 RMDN3 RNASEK RNF139 RNF144A RNF6 RNF7 RNFT1 ROBO3 RPAP3 RPEL1 RPF1 RPF2 RPL26L1 RPS6KB1 RPUSD3 RRAGB RRP8 RSKR RSPH3 RSRC1 RSU1 RTN3 RTN4 RUSC1 S100A8 S1PR1 S1PR2 SCMH1 SCML1 SCML4 SCO1 SCOC SDAD1 SDC2 SDE2 SDF2 SDHB SDHC SDR42E1 SEC16A SEC24D SEC61A1 SELENOM SELENOO SERPINB1 SERPINE1 SERPINH1 SESN3 SETD1B SETD4 SETD7 SF3A1 SF3B4 SFR1 SFXN3 SGCE SGSH SGTB SH3BP5L SH3KBP1 SH3PXD2A SHC1 SHISA2 SHISA5 SHLD1 SHPRH SIGLEC8 SIN3B SIRT1 SIVA1 SLAMF1 SLC10A7 SLC11A1 SLC12A4 SLC16A6 SLC17A5 SLC17A9 SLC22A5 SLC25A13 SLC25A16 SLC25A28 SLC25A38 SLC25A44 SLC25A51 SLC26A2 SLC27A5 SLC2A1 SLC2A13 SLC30A9 SLC35F2 SLC35F5 SLC35G1 SLC38A10 SLC39A5 SLC39A9 SLC40A1 SLC41A3 SLC44A1 SLC4A10 SLC4A11 SLC51A SLC66A2 SLC75A1 SLC7A6OS SLFN11 SLK SLMAP SLTM SLX4IP SMAD2 SMARCA2 SMARCD1 SMC4 SMG5 SMIM10 SMIM3 SMIM5 SMIM8 SMTN SMURF1 SMYD3 SNAPC1 SNAPC2 SND1 SNX4 SOAT2 SOCS5 SORBS2 SP1 SP140L SP2 SP4 SPACDR SPAG16 SPATA13 SPATA6L SPATS2 SPATS2L SPEN SPINK4 SPINT2 SPPL3 SPRYD4 SPTSSA SPTY2D1 SRBD1 SREK1 SRPK1 SRRD SRSF2 SRSF8 SSC4D SSR2 SSR3 ST8SIA4 STAM STARD3 STAT5A STAT5B STAU1 STK26 STK38L STPG1 STT3A STX12 STX4 STXBP2 STXBP4 SUDS3 SUMO4 SUN1 SUPV3L1 SUZ12 SV2C SWI5 SYCP2 SYNGR3 SYNPO2 SYPL1 TAB2 TAF10 TAF12 TAF2 TAF8 TAGLN TALDO1 TANC2 TAP2 TARBP1 TARS2 TATDN1 TBC1D14 TBC1D4 TBC1D8B TBXAS1 TCF3 TCTA TDP2 TERF2 TES TESPA1 TFB1M TFIP11 TFR2 TGDS TGIF1 TGS1 THADA THAP1 THEMIS2 THUMPD3 TIAL1 TIGD3 TIGIT TIMM21 TIMM23 TIMM44 TIMM8B TKFC TLK2 TM2D2 TMC6 TMCC1 TMCO6 TMED10 TMED2 TMEM106B TMEM106C TMEM116 TMEM127 TMEM131L TMEM140 TMEM167B TMEM175 TMEM187 TMEM205 TMEM208 TMEM219 TMEM243 TMEM263 TMEM267 TMEM39A TMEM9 TMEM91 TMEM94 TMEM9B TMOD2 TMTC3 TMTC4 TMX1 TMX4 TNFAIP1 TNFRSF11B TNFRSF1A TNFRSF1B TNKS2 TNPO1 TNPO2 TNPO3 TOMM22 TOPBP1 TOPORS TOR3A TOX TP53BP2 TRADD TRAF1 TRAK2 TRAP1 TRAPPC6B TRAPPC9 TRDMT1 TRIM16 TRIM21 TRIM25 TRIM33 TRIM4 TRIM59 TRIM62 TRIP4 TRMT1L TRMT2B TRMT61B TRNT1 TRPC4AP TSACC TSC22D1 TSLIG2 TSPOAP1 TSSC4 TTBK2 TTC32 TTC38 TUBB2A TUBB6 TUBD1 TUSC2 TVP23B TXN2 TXNRD1 UBA2 UBA5 UBALD2 UBE2D1 UBE2D2 UBE2D3 UBE2F UBE2H UBE2L5 UBE2Q2 UBE2Z UBN1 UBXN6 UGCG UGGT1 ULK3 ULK4 UNC119B UNC45A UPF3A UQCC1 UQCC2 URB1 UROD USB1 USF3 USP19 USP20 USP28 USP39 USP42 UST UTP4 UTP6 VAMP1 VAMP5 VAPB VBP1 VCPKMT VHL VIRMA VMA22 VPS26C VPS33A VPS36 VPS4A VRK1 WASL WBP1 WDR1 WDR33 WDR36 WDR41 WDR64 WDR82 WHAMM WHRN WIPI2 WIZ WWC2 WWC3 WWP1 XBP1 XPO6 XPR1 XTBD1 YARS1 YEATS4 YIPF4 YKT6 YLPM1 YTHDF2 YTHDF3 YY1AP1 ZBTB14 ZBTB16 ZBTB2 ZBTB41 ZBTB44 ZBTB45 ZC3HC1 ZCCHC10 ZCCHC17 ZCCHC18 ZCRB1 ZDHHC12 ZDHHC24 ZDHHC5 ZFP1 ZFP14 ZFY ZGRF1 ZKSCAN2 ZKSCAN4 ZMAT1 ZMIZ2 ZMYM1 ZMYM3 ZMYM4 ZMYND11 ZNF133 ZNF138 ZNF146 ZNF181 ZNF189 ZNF26 ZNF260 ZNF274 ZNF281 ZNF283 ZNF32 ZNF322 ZNF33B ZNF408 ZNF410 ZNF417 ZNF432 ZNF433 ZNF439 ZNF45 ZNF470-DT ZNF487 ZNF518A ZNF529 ZNF548 ZNF563 ZNF583 ZNF585A ZNF585B ZNF620 ZNF646 ZNF655 ZNF658 ZNF664 ZNF678 ZNF680 ZNF692 ZNF701 ZNF714 ZNF736 ZNF75D ZNF790 ZNF841 ZNF852 ZNF875 ZNRD2 ZNRF2 ZRANB1 ZSCAN10 ZSCAN29
Column: mmc2.xlsx-CD4_GM-hgnc_symbol

Genes (53): AGPAT4 AKR1C3 AQP9 BIN2 C12orf42 CXCR1 CXCR2 DNAI2 DNAJB1 EEF2 ENC1 FCMR FCN1 FCRL3 FGFBP2 FGR GIMAP4 GIMAP7 GLB1L3 H1-3 H1-4 HAMP HBA1 HBA2 HBB IL2 ITGA4 ITGB1 KLF7 KLRF1 KLRG1 KRT73 KRT86 LITAF LMNB1 OLR1 PLEK PRSS23 RAP1GAP2 RESF1 RIPOR2 RPL3 RPLP0 S100A12 S100A8 S100A9 S1PR1 S1PR5 SELL SOAT2 SPP1 VCAN ZEB2
Column: mmc2.xlsx-WM_CD8_vs_CD4-original; mmc2.xlsx-WM_CD8_vs_CD4-ensembl_gene_id; mmc2.xlsx-WM_CD8_vs_CD4-hgnc_symbol

Genes (428): ABCB7 ABHD2 ABRAXAS2 ACAD8 ACD ACLY ACOT9 ADAM17 ADAP2 ADRM1 AGL AIRIM AKAP17A ALG12 AP3M2 AP4E1 APBA3 AQR ARF3 ARFGAP1 ARFIP2 ARFRP1 ARHGDIA ARHGEF2 ARID5A ARSA ASCC2 ATP6V0B ATP6V0E2 ATPAF2 ATR AUH B4GALT3 BAG1 BAG3 BCL7B BCR BICDL1 BMP8A BRWD3 BTN2A1 BZW2 C1QC CA13 CACNB1 CAPZA2 CCDC124 CCDC86 CCS CD247 CD47 CDC42 CDHR3 CDK7 CDNF CELF1 CEP192 CEP70 CFAP20 CFAP36 CFH CGAS CGGBP1 CHCHD5 CHD6 CHIC1 CHLSN CIMAP1B CLIP4 CLK3 CMTM3 CNOT6 COG2 COL6A2 COPB2 COPS3 COPS7B CRTAM CSDE1 CSNK1D CSNK1G2 CSNK2A3 CUL2 CXCR1 CYB561D2 CYB5R3 CYBC1 DCP1A DEAF1 DESI2 DHCR7 DHRS7B DIAPH1 DICER1 DMXL1 DNPEP DOCK9 DPH1 DPH7 DTHD1 DTX3 DYM DYRK2 E2F6 EHD1 EIF3J EIF4H ELF4 ELP4 EMSY ENOSF1 ENTPD6 ERCC3 ESS2 ETFDH EXOSC2 FAM114A2 FAM32A FBXO5 FBXW7 FLI1 FNDC3A FRY FXN FYTTD1 G0S2 G6PD GALNT2 GALNT4 GANAB GANC GATC GFM1 GID8 GIN1 GLA GM2A GNL3 GNPDA2 GOT1 GPCPD1 GPR180 GRSF1 GTF3C5 GTPBP2 GTPBP4 GUF1 H1-4 H2AC11 H4C12 HCCS HCFC1R1 HDAC7 HDIP1 HGS HIF1A HIRA HIVEP3 HPF1 HSF2 HSH2D HTATIP2 HUS1 HYAL1 HYCC2 ILKAP INSIG1 IPO8 IPO9 IPPK ITGB3BP ITPRIP JOSD1 KANSL3 KCTD10 KCTD5 KDM3A KDM7A KLHL24 KLRG1 KNSTRN LAS1L LGALS3BP LGALS9 LHPP LIMD2 LINS1 LLPH LMF1 LSM4 LSS LYZ MADD MAN1B1 MAP2K3 MAP3K7 MAPKBP1 MARS2 MBTPS1 MCPH1 MCRS1 MCUB METTL25 METTL3 MFN2 MFSD11 MKRN2 MOB3A MOB4 MPHOSPH8 MPST MRPL10 MRPL4 MRPS27 MT2A MTMR6 MTNAP1 MTREX MTRF1L MYO1G NAA80 NADK2 NAPB NAT1 NAXE NCAPH2 NCOA3 NDC1 NDUFV2 NEB NEDD4 NELFA NELL2 NFE2L1 NFKB2 NIPSNAP2 NOAZFP NOP14 NPAT NPC1 NPLOC4 NUBP1 NUCB1 NVL OAZ2 OGDH OLA1 OSBPL3 OTULINL OXSR1 PACSIN2 PASK PCCB PCIF1 PDIK1L PDS5B PEX16 PEX39 PGM2 PHF19 PHKA2 PIAS3 PIAS4 PIGO PIGV PIKFYVE PLCD1 PLCXD2 PLEK PNMA1 POFUT3 POLE3 POLL POLR1E POR PPP2R2D PRPF19 PSMC1 PSMD2 PSMG2 RAB14 RAB37 RABL3 RAD1 RANGAP1 RAP1B RBBP5 RBBP8 RBL1 RBM12 RBM42 RBM7 RCL1 RCOR1 RDH10 REL RFC5 RFFL RFTN1 RFX3 RHBDD3 RHOF RIDA RIPK2 RNASEK RPEL1 RPS6KB1 RSPH3 RUSC1 S100A8 S1PR1 SCML4 SDF2 SEC16A SEC24D SERPINH1 SESN3 SF3B4 SGSH SGTB SH3KBP1 SHC1 SHISA5 SIVA1 SLAMF1 SLC10A7 SLC12A4 SLC25A13 SLC25A16 SLC25A38 SLC2A13 SLC75A1 SLMAP SLX4IP SMAD2 SMG5 SNAPC2 SND1 SP4 SPAG16 SPATS2 SPATS2L SPTSSA SPTY2D1 SSR3 STAM STARD3 SYNPO2 TALDO1 TARS2 TBC1D14 TBC1D4 TDP2 TESPA1 TFIP11 THADA THEMIS2 TIAL1 TIGIT TIMM44 TKFC TLK2 TMCC1 TMED2 TMEM127 TMEM131L TMEM167B TMEM9 TMEM94 TNFAIP1 TNPO1 TNPO2 TNPO3 TOX TRADD TRAK2 TRAP1 TRAPPC6B TRDMT1 TRPC4AP TSPOAP1 TSSC4 TTBK2 TTC38 TXNRD1 UBE2D1 UBE2D2 UBE2D3 UBE2F UBE2H UBE2Q2 UNC45A URB1 USB1 USP19 USP28 USP39 UTP4 VIRMA VPS26C WASL WDR1 WIPI2 XPO6 XTBD1 YKT6 YY1AP1 ZBTB2 ZC3HC1 ZDHHC24 ZDHHC5 ZGRF1 ZKSCAN4 ZMAT1 ZMIZ2 ZMYM4 ZNF138 ZNF26 ZNF281 ZNF322 ZNF408 ZNF410 ZNF518A ZNF563 ZNF646 ZNF655 ZNF736 ZNF75D
Column: mmc2.xlsx-GM_CD8_vs_CD4-original; mmc2.xlsx-GM_CD8_vs_CD4-ensembl_gene_id; mmc2.xlsx-GM_CD8_vs_CD4-hgnc_symbol

Genes (109): AGAP1 AGPAT4 AKR1C3 APOC1 AQP9 ARHGEF28 ARID5B ARPC2 ATP9A AURKB B3GAT1 BHLHE41 BIN2 BLNK C12orf42 C1QB C1QC C3 CD200 CDHR3 CHI3L2 CNR2 CREM CSF1R CST7 CXCR1 CXCR2 DDX17 DKK3 DNAI2 DNAJB1 DTL EBI3 EEF2 ENC1 ERBB2 FCMR FCN1 FCRL3 FGFBP2 FGR GBP4 GLB1L2 GLB1L3 GPR141 GTSE1 H1-3 H1-4 H1-5 HAMP HBA1 HBA2 HBB HSPA6 HSPA8 HSPE1 IGF1 IGFBP6 IL2 ISG20 ITGA4 ITGB1 KLF7 KLRG1 KRT73 LITAF LMNB1 MCEMP1 MYO1E NCAPG NFE2 NME8 NPDC1 OXNAD1 PCDH1 PLEK PROK2 PRSS23 PZP RAD51AP1 RAP1GAP2 RESF1 RIPOR2 S100A12 S100A8 S100A9 S1PR1 S1PR5 SCIN SELL SGCD SH2D1B SLC1A3 SLC4A3 SLCO2B1 SOX13 SPP1 TENM1 TK1 TKTL1 TMIGD3 TOP2A TRAT1 TREM2 UPP1 VCAM1 VCAN VSIG4 ZEB2
Column: mmc2.xlsx-CD8_WM_vs_GM-original; mmc2.xlsx-CD8_WM_vs_GM-ensembl_gene_id; mmc2.xlsx-CD8_WM_vs_GM-hgnc_symbol

Genes (19): ACBD6 CXCR1 FCER1G G0S2 H1-4 HINFP HSH2D KLRG1 LYZ MYO6 OLA1 PASK PLEK POFUT3 S100A8 S1PR1 SHISA2 SOAT2 UBE2F
Column: mmc2.xlsx-CD4_WM_vs_GM-original; mmc2.xlsx-CD4_WM_vs_GM-ensembl_gene_id; mmc2.xlsx-CD4_WM_vs_GM-hgnc_symbol

Genes (6): CXCR1 H1-4 KLRG1 PLEK S100A8 S1PR1
Column: mmc2.xlsx-All_Comparisons-original; mmc2.xlsx-All_Comparisons-ensembl_gene_id; mmc2.xlsx-All_Comparisons-hgnc_symbol

Genes (84): ABHD1 ADD1 ALG13 ANLN ANO8 ANXA10 ARL11 ATP5F1A C10orf105 C9orf85 CCDC89 CCND1 CD180 CD7 CD8A CD8B CD8B2 CYP4F22 DENND1C DNAH7 DOCK4 EML3 FAM227A FAM3B FANCI FCRL6 FIZ1 FMO5 GABARAPL1 GABARAPL2 GEMIN2 GIN1 GPR18 GRHL3 HARBI1 HCK HTT IL17RE INAFM2 IP6K1 KLRC2 KLRC3 KLRD1 KLRK1 LRTM3 LRWD1 MAGIX MERTK MRM3 MTMR4 MYADM NPM2 NPRL2 NUCB2 PDCD7 PEX11A PKD1 PRCC PTPRB RARG RPA2 RTL8B SDK2 SELENON SERPINE2 SIGLEC7 SLC25A36 SLC25A43 SLC30A2 SLC34A1 SPATA2L SPHK1 SRF SYNGR1 THYN1 TIPE1 TMEM138 TNFRSF18 TRAF3 TUBA8 WASF2 ZNF335 ZNF491 ZNF554
Column: mmc5.xlsx-GM_Lesions_CD4_vs_CD8-original; mmc5.xlsx-GM_Lesions_CD4_vs_CD8-ensembl_gene_id
Caption: MS lesional and normal-appearing WM CD8+ and CD4+ CD69+ T cells (Figure 5E and **Data S4**)  Data S4. DE gene analysis for CD8+ and CD4+ T cells from MS normal-appearing and lesional WM and GM of n = 6 brain donors, related to Figure 5E

Genes (85): ABHD1 ADD1 ALG13 ANLN ANO8 ANXA10 ARL11 ATP5F1A C10orf105 C9orf85 CCDC89 CCND1 CD180 CD7 CD8A CD8B CD8B2 CYP4F22 DENND1C DNAH7 DOCK4 EML3 FAM227A FAM3B FANCI FCRL6 FIZ1 FMO5 GABARAPL1 GABARAPL2 GEMIN2 GIN1 GPR18 GRHL3 HARBI1 HCK HTT IL17RE INAFM2 IP6K1 KLRC2 KLRC3 KLRC4-KLRK1 KLRD1 KLRK1 LRTM3 LRWD1 MAGIX MERTK MRM3 MTMR4 MYADM NPM2 NPRL2 NUCB2 PDCD7 PEX11A PKD1 PRCC PTPRB RARG RPA2 RTL8B SDK2 SELENON SERPINE2 SIGLEC7 SLC25A36 SLC25A43 SLC30A2 SLC34A1 SPATA2L SPHK1 SRF SYNGR1 THYN1 TIPE1 TMEM138 TNFRSF18 TRAF3 TUBA8 WASF2 ZNF335 ZNF491 ZNF554
Column: mmc5.xlsx-GM_Lesions_CD4_vs_CD8-hgnc_symbol

Genes (21): ADAM23 ADGRG1 AGBL5 APOD CD40LG CD8A CD8B CD8B2 CRB3 IFT22 KHK KLRC3 KLRC4 KLRD1 KLRK1 POLR3H SPATA7 TCF7L2 YBX3 ZNF683 ZNF710
Column: mmc5.xlsx-WM_Lesions_CD4_vs_CD8-original; mmc5.xlsx-WM_Lesions_CD4_vs_CD8-ensembl_gene_id

Genes (22): ADAM23 ADGRG1 AGBL5 APOD CD40LG CD8A CD8B CD8B2 CRB3 IFT22 KHK KLRC3 KLRC4 KLRC4-KLRK1 KLRD1 KLRK1 POLR3H SPATA7 TCF7L2 YBX3 ZNF683 ZNF710
Column: mmc5.xlsx-WM_Lesions_CD4_vs_CD8-hgnc_symbol

Genes (182): ACVR1B ADGRG1 AGBL5 AIRIM AKAP10 AKAP8 ALG13 ANKRD13A ANKRD13D APC API5 APMAP APOBEC2 ATF7IP ATG5 BICDL1 BIRC2 BPNT1 CCDC137 CCND1 CCNL2 CCR2 CCS CD160 CD4 CD81 CD8A CD8B CD8B2 CENPC CEP44 CEP89 CLASP2 CNDP2 CNEP1R1 CNOT6L COA8 COLQ CREBZF CRTAM CTSA CUX1 CYB5R3 DCUN1D4 DENND10 DENND4C DHX36 DHX9 DICER1 DNAJC21 EIF2B2 EIF2D ESYT2 FAH FBXO38 FCHSD1 FCRL6 GREM2 H3C4 HEMK1 HERC6 HESX1 HIRA HSPA9 IKZF1 IKZF4 IL10 IL11RA INPP4A INTS6L ISYNA1 JAZF1 KIAA0825 KIF3A KLHL28 KLRD1 KLRK1 LIN7C LMNB1 MAL MAN2A1 MAP3K1 MBD5 MCM7 MED30 MGME1 MLH3 MORC3 MPG MPRIP MTMR6 MYO15B MYO6 NCKAP1L NDUFA8 NGDN NLK NME3 NSD1 NTAN1 NUBP2 OFD1 P2RY8 PANK4 PCNT PECR PER1 PGGHG PHF3 PJA2 POLR2F POMGNT1 PPP1R1A PRORP PSMC2 PTBP1 PTPN4 RAD54L2 RASGRF2 RASSF4 RCHY1 RCN2 REV1 RFC1 RILPL2 RIOK3 RNASEH2C RNF125 RPF1 RREB1 RTKN2 SELENOI SENP2 SESN3 SHKBP1 SIAH2 SLC25A13 SLC35D2 SLC71A1 SLFN11 SMARCA5 SMARCC2 SPAG8 SPEN SS18L2 SSX2IP STAT6 STX8 SYNPO2 TEX30 TIMMDC1 TLE5 TMEM138 TMEM9B TMX4 TNKS2 TNPO3 TRAK2 TTLL3 TYROBP UBE2R2 UBR3 UNG USF1 USP14 USP32 VAMP1 VSIR WWC3 YBX3 YEATS2 YIPF5 ZC3H14 ZCCHC10 ZNF181 ZNF230 ZNF267 ZNF335 ZNF365 ZNF394 ZNF395 ZNF585A
Column: mmc5.xlsx-NAGM_CD4_vs_CD8-original; mmc5.xlsx-NAGM_CD4_vs_CD8-ensembl_gene_id; mmc5.xlsx-NAGM_CD4_vs_CD8-hgnc_symbol

Genes (22): ADAM23 ADGRG1 CD4 CD8A CD8B CD8B2 CTLA4 DLL3 FABP3 GPR31 KIF24 KLRC1 KLRD1 KLRK1 MB21D2 PLAT PPARG SLC17A9 SLC4A3 TEDDM1 TRAIP YBX3
Column: mmc5.xlsx-NAWM_CD4_vs_CD8-original; mmc5.xlsx-NAWM_CD4_vs_CD8-ensembl_gene_id

Genes (23): ADAM23 ADGRG1 CD4 CD8A CD8B CD8B2 CTLA4 DLL3 FABP3 GPR31 KIF24 KLRC1 KLRC4-KLRK1 KLRD1 KLRK1 MB21D2 PLAT PPARG SLC17A9 SLC4A3 TEDDM1 TRAIP YBX3
Column: mmc5.xlsx-NAWM_CD4_vs_CD8-hgnc_symbol

Genes (236): ACTRT3 ADD1 ADPGK AGAP2 AGO2 AGO4 AGTPBP1 AIRIM AKAP10 AKAP8 ALDOC ANKRD17 ANO8 ANXA6 APC APMAP APOBEC2 ARRDC2 ATF7IP ATP5F1A ATP5F1B ATP6V0A2 ATPAF2 BHLHE40 BIRC2 BPNT1 BRD8 C9orf85 CAPN15 CCDC137 CCDC138 CCDC22 CCND1 CCNL2 CCR2 CCS CD274 CD81 CENPC CEP44 CEP83 CERT1 CGGBP1 CHUK CLASP2 CLCN6 CNDP2 COG6 CREB3L4 CTDSP2 CTSA CWC22 CYP4F12 CYP4F22 DDX10 DEF6 DENND4C DESI2 DGKD DHX30 DHX36 DHX9 DIP2A DNAJC15 EIF2D EMG1 EML3 FAABTP FAM135A FAM13A FANCI FBXL4 FCHSD1 FERRY3 FLYWCH2 FUCA2 GABPA GIMAP1 GNPAT GPATCH1 GPR15 GPRASP1 GREM2 GRN GRPEL2 H2BC11 HARBI1 HDDC3 HEMK1 HESX1 HIRA HLA-DPA1 HTT HYCC1 IFIT2 IFT74 IKZF1 IKZF4 IL11RA IL17RE INPP4A ISOC1 ITGA5 JMY KHDC4 KIAA0825 KIF3A KLF10 KLHL28 KRTAP12-3 LCLAT1 LITAF MAEA MAPDA MAPK1 MBD5 MCEE MED1 MED12 MED30 MEIS3 MICAL1 MICAL2 MKNK2 MTMR6 MYADM NAALADL1 NDUFA8 NDUFB6 NFKBID NLK NME3 NPRL2 NR3C1 NSD1 NSMCE1 NT5C2 PAFAH1B2 PANK4 PCMTD2 PCNT PFKFB3 PJA2 PKNOX1 PLBD2 PLIN3 POFUT4 POLE2 POLR2F POMGNT1 PPP1R1A PQBP1 PRCC PRPS1 PSEN1 PSMC2 PTGR3 PTPN4 RAB5B RABL3 RASSF4 RBM15 RBM15B RBM33 RFC1 RFT1 RILPL2 RIOK3 RLIG1 RNF125 RPA2 RPRD1B RRBP1 RUFY3 SC5D SELENOI SERPINE2 SH3TC1 SHISA2 SHKBP1 SHQ1 SIK3 SLC30A2 SLC35A4 SLC39A6 SLC41A3 SLC7A6OS SLF1 SNRNP70 SNRPA1 SPACA6 SPAG8 SPATA2L SPATA33 SPEN SPIDR SSX2IP STK16 STOML2 STX12 STX8 SYNE3 SYPL1 TAF6 TECPR2 TIMMDC1 TIMP2 TLE5 TLN1 TMEM91 TMEM9B TMIGD2 TMX4 TOMM34 TOP2A TPK1 TUSC2 UBE2G2 ULK4 UNG USF1 VAMP1 VPS25 WASF2 WASL WWC3 XPO5 ZCCHC10 ZNF181 ZNF230 ZNF408 ZNF44 ZNF461 ZNF585A ZNF605 ZNF696
Column: mmc5.xlsx-CD4_NAGM_vs_GM_Lesions-original; mmc5.xlsx-CD4_NAGM_vs_GM_Lesions-ensembl_gene_id; mmc5.xlsx-CD4_NAGM_vs_GM_Lesions-hgnc_symbol

Genes (18): ADPRHL1 ANLN CCDC89 CXADR CYP4F12 DNAH7 FAM227A FAM3B ITGA5 MERTK OVGP1 RTL8B SDK2 SLC34A1 SLC60A1 SPIN1 TUBA8 ZNF491
Column: mmc5.xlsx-CD8_NAGM_vs_GM_Lesions-original; mmc5.xlsx-CD8_NAGM_vs_GM_Lesions-ensembl_gene_id; mmc5.xlsx-CD8_NAGM_vs_GM_Lesions-hgnc_symbol

Genes (14): DLL3 FABP3 FHIP1A GPBAR1 GPR31 GPRC5B KIF24 NECTIN2 PRKCG PSD2 TEDDM1 TTC39A XK ZNF185
Column: mmc5.xlsx-CD8_NAWM_vs_WM_Lesions-hgnc_symbol

Genes (16): AIRIM CCR2 COG6 CREB3L4 CYP4F22 EML3 FUCA2 GREM2 HARBI1 MED30 MTMR6 PPP1R1A RASSF4 SERPINE2 TMIGD2 ZNF461
Column: mmc5.xlsx-CD4_GM_vs_WM-original; mmc5.xlsx-CD4_GM_vs_WM-ensembl_gene_id; mmc5.xlsx-CD4_GM_vs_WM-hgnc_symbol

Genes (5): ADPRHL1 CCDC89 INAFM2 ITGA5 SLC34A1
Column: mmc5.xlsx-CD8_GM_vs_WM-hgnc_symbol

Paper: PMC9804143 (part 7 of 7)
